Gene lists read by software from the paper's tables and supplementary files (Rummagene). Names were converted to human gene symbols, whatever the organism studied; row order is not kept.

Genes (12): PLXNA1, FKBP5, PTMS, MARCHF8, OTUD1, ING3, SIX5, ARMCX1, VSIG4, OSER1, PLD4, SLC12A6
Column: genes-15-01215.nxml-Table_2-Unnamed_0

Genes (10): CXCL10, MAP3K1, PIKFYVE, GABBR1, CCN2, KCNQ1, SIRT1, CD3G, PTGER4, NR1H2
Column: genes-15-01215.nxml-Table_5-Gene_Symbol

Paper: PMC11431704
